Source: Rummagene, which extracts columns of genes from supplementary tables. Genes are given as human symbols even where the study used another organism, and not in the table's order.

Genes (5): LY6K, CAST, S100A4, ASPH, ECE2
Column: Table_3.XLSX-Sheet1-Transcriptomics_OS_cutoff_0_6284468
Caption: event in gene LY6k were significantly associated with OS (or DFS) of GBM patients (**Supplementary Table 3**)  Risk score of OS (or DFS) of GBM patients based on gene expression and PSI values of AS events of 5 feature genes  Click here for additional data file

Genes (2181): RPL13, VIPR2, BRICD5, PABIR2, PPOX, THOC6, LRRK1, PCM1, TMEM14B, ZDHHC7, DCTN1, MAP3K3, DMD, RHOT1, BOLA3, FKBP8, HS1BP3, ENKD1, ATP6V0A1, SEMA5B, FLAD1, GLUD1, ZNF302, FOXJ3, CFI, CCDC144A, RIC8A, SLIRP, CYFIP2, MYL12B, OFD1, FAM193B, USP15, RPL35, APIP, TBXAS1, COPS7A, PPCS, ACTR2, LPAR2, ALAD, DNM1, ANKRD53, POLR1B, AMD1, ANKRD54, GOLGA7, CAMK1, PEX13, NDUFB9, TXLNA, PSPH, GUCY1B1, SSH2, PROSER3, LRRC37A, FAM120B, NIF3L1, ARHGAP5, FANCA, ERGIC1, KDM5A, ABL2, FUT8, HM13, PSMD11, RNF123, RAD23A, VPS37A, KANK1, LRWD1, ZNF789, LAS1L, KIF3B, COA8, STMN4, FLII, INVS, NDUFV2, RPS14, YY1AP1, SERP2, VCF2, ZNF544, ATP5MJ, CCDC40, ASPSCR1, CCDC90B, AGAP3, PRPS1, HINT1, MLF1, AIFM2, EIF3C, FAM185A, SYNGR2, TCTN1, ZBTB7B, WASHC4, ATF7IP, HNRNPR, SRP72, CERS1, ERBB3, PPP3CC, RAD51, KLHL7, NME4, NBPF11, MEX3D, ALG9, MRPL52, ZNF652, NR1H2, PUM1, BCAN, TRMU, RBM6, MOSPD3, NPC2, PRMT5, PHF20L1, RUNX2, DMAC2L, FGD5, TYW5, RNF138, ARHGDIA, ANKS3, STAG2, C5orf63, SMAD1, ACAN, RPE, HEMK1, AFG3L2, ELAPOR2, METTL1, WDR33, PLGRKT, CDKN1A, TPM1, SLC27A5, FAHD2B, NPHP3, ZNF7, ARRB2, HSD17B7, SUPT6H, BRCC3, PIK3IP1, DDAH1, SNAPC3, NEK6, CC2D2A, OSCAR, AFDN, DRAM1, PSMG4, LMO3, VCPKMT, TBCD, FKBP10, ADM, FUZ, UAP1, MANBA, TRABD, SYNRG, RBBP4, MTPN, ATXN7L3, CSTF3, GRAMD1A, DZIP3, IFT25, CPNE1, NEMP1, ATG12, RPL19, LIMS2, MTF2, ACBD3, TMEM9, KIN, DOCK10, CCNT2, ADORA1, CPEB4, SLC3A1, MTIF2, TMED1, ZGPAT, ANGPTL4, HDAC9, ATP5PD, MAEA, FLNA, SENP6, H3-3A, ERC1, INPP4B, CNIH2, PINLYP, ARHGAP12, FBXL5, TNFSF12, PNKP, WDR62, SNX2, RAB3GAP1, ATP6V1H, ABCA2, STRADA, PPP2R5C, ZNG1E, ANKS6, VPS54, CCNL2, LGALS8, ZNF714, HSF4, CMTM4, TOM1L2, PRMT7, LAMP2, TAGLN3, DRC4, BARD1, MCM3, RDX, MKNK1, PTPRG, ACADVL, IDNK, CSAD, PRKG1, GABRE, MYG1, GNPDA1, ACLY, UBE2C, TTYH2, FGGY, NPIPB4, FAM114A1, CCDC136, GDA, DNAJC2, TUBB3, WDR77, SMPD1, YIPF3, MRPL2, ARFGAP3, MORN1, TMEM144, PHLDB3, BCCIP, TRIP4, SLC38A5, GABPB1, TEX264, ARMC5, HSCB, TRIP12, MED29, ZNF407, MRPL45, PLA2G7, LCORL, PPP2R2B, ZSCAN30, ZNF264, FRMD5, NUP93, FBLN1, C1orf50, IL2RG, TPCN2, CNOT4, RPLP0, TGIF1, TLK2, CARD9, GLRX3, DIP2A, BMAL1, CCDC92, QSOX1, SDHD, PARK7, RPS27L, ECHDC1, AP5S1, ZNF74, C12orf76, MAP3K7CL, CCDC74B, SNX11, MAST1, SNX15, COPE, AMN1, OSBPL2, RBM4, SLC25A25, MFSD8, DENND2A, COQ6, EXOC7, CAMLG, SUGP1, YPEL1, CAPS2, ACIN1, MCF2L2, SPIN3, ZNG1A, RDH10, GPALPP1, CKLF, NEDD4L, SLC35G1, ARAP1, IDH3A, YAP1, RPS15A, ULK3, CBX5, TMEM63B, MIER1, BRD7, CLASRP, TMEM185A, MECP2, TFB2M, GSG1L, SMPDL3A, RNF157, ZNF644, DNAJB14, RCAN2, ZBTB49, FNDC3A, UIMC1, TEX261, NDUFB5, TFEB, OLFM1, ENDOV, HEATR6, GAMT, NOTCH2, JAKMIP2, NPIPA5, ELP5, AP3M1, EEF1A1, G3BP1, DONSON, NQO2, ANTXR1, RBKS, SHF, WDR81, NUDT2, CBFA2T2, TXNL4A, LZTS3, CCDC14, RTL10, CCDC106, BCAP29, CUL1, SSB, RBPJ, GAB1, SORBS1, RNF14, CC2D1B, OSBPL9, IRF5, NR2E1, KDM4C, BCKDHB, FHL1, FADS1, N4BP2L2, SERPINB6, GSN, MRPL30, NAIP, CYRIB, PGM1, TMEM138, VKORC1, GTF2H3, DVL2, PPIF, R3HDM2, C12orf57, PPIE, NRBF2, LMAN2, CYREN, ATG4C, TOR2A, KIAA1191, SPTBN1, ADPRM, MAP7D1, BTN2A1, CLTA, DNAAF19, GFAP, OS9, NTM, CDK7, TCF4, MPPE1, FBXL19, NAB1, ARSA, HERPUD1, SLC38A7, EBAG9, CDC42BPB, RAP1A, ABITRAM, GSR, RAD51C, WWOX, BDH1, SEC13, MPHOSPH9, TRIM24, MAP2K4, TVP23A, FNTA, DHRS4L2, CEBPG, PABPN1, CTDNEP1, SYDE1, CD101, MTO1, SYT5, CCDC138, CGAS, SELENON, ST8SIA1, ASTN1, RGS10, CAMK2B, PTPA, USP3, LSS, NAT9, COX14, ZNF606, TOE1, MAP1LC3B, EZH2, CROT, TRIQK, HMOX2, NLE1, NKIRAS1, FAM193A, PMS2, TRAPPC2L, PNPLA8, IMMP1L, ATP2C1, BMP2K, ZSCAN5A, YWHAQ, CNBP, DCN, NCOA4, TRIT1, TVP23B, PLAA, CLNS1A, PDPR, JMJD1C, ENOSF1, MYL5, ILK, RPS6, RSRC2, MACF1, GRN, ZNF138, GON4L, TEDC1, RGS3, FAM133B, OBSL1, TMEM25, CARNMT1, R3HDM4, BBOF1, BRD9, PHACTR1, COA1, DRAP1, COMMD4, RBMS1, SH3YL1, LRRC8A, FOXP1, MARVELD3, ZNF331, MIA2, SMOX, B3GAT1, GGPS1, CD46, FAM171A2, AKAP17A, HS2ST1, ARL6, TAF6, AAK1, PMF1, PTMS, ELOVL5, TBL2, ASIC4, PMM2, EMP1, TAB3, SLC25A29, ZNF589, IP6K2, MAPK1, DMXL2, HPS1, EFR3B, PID1, STKLD1, HOOK2, PANK2, FRMD8, BTNL9, PLXNB3, SUN1, TRAF1, EZR, PLXDC1, FHL2, UPP1, MRPS34, NAT14, NUP43, RSRC1, ATP5IF1, MDM2, HSF1, ZNF706, TMX3, ITGB3BP, FBXW4, NAXD, SGK1, NGFR, SEC24C, LIMCH1, ACHE, ZNF577, ABCD4, PRDX5, ACY1, ETF1, SCRN1, RBM38, IFNGR1, RAB24, TMPRSS5, ANKMY1, DNAJC11, EDNRB, TEX30, UBL5, NAA38, KAT2B, RTCA, RPL21, GRIK3, NFE2L2, FARP1, SETD9, GART, PPP3R1, FTH1, COPS8, ROBO2, STK11, MEN1, MBD6, AGTPBP1, MIEF1, PDHA1, TMEM128, STRADB, BRSK2, RIGI, KCTD20, DDX3X, TNC, ZNF69, BRPF3, ASAH1, CLIC5, CC2D1A, TXNDC9, SWI5, CTXN2, NRP1, IDH2, CNIH1, AURKAIP1, ANAPC5, IL15RA, TUBA4A, RTN1, MRPS21, PIK3R3, STX10, KLHL5, PLS3, TMBIM4, TPD52L2, GLE1, FOXRED2, AMPD2, C9orf85, ALDOA, CCT4, KIAA1549, FCHSD1, CYB561D2, GPS1, JMJD6, MRPS12, SKIC8, C19orf53, GDPD1, MAPKBP1, LRRC32, KIF20B, KANSL3, HMBS, LTAP1, MTMR10, LARGE1, BEST1, HNRNPA2B1, EIF3H, SHC3, NFATC3, PPP2R3C, EFEMP1, ZNF92, IFT43, DSN1, CCNE2, STK25, DYM, SMARCA2, MEIS3, ETV7, THAP6, LEPROTL1, EIF3B, COA4, UBXN11, SMAD3, EARS2, ALKBH7, CDC45, ZNF506, SLC49A3, CLU, PPIL3, CEP41, COX7A2, CHTF8, ACOT8, CERS4, IL10RB, NDUFB3, RIMBP2, INTS6, SYF2, BCAR1, ZNF646, TMEM164, NGLY1, ADAMTS2, NFAT5, PDE2A, RAB3IP, SEC31A, RNF220, SETD5, CKAP2, C20orf96, HCK, VHL, CCPG1, WSCD1, GABARAPL1, SPOCD1, RNASE1, PTPN2, CAMK2G, RAPGEF4, STARD3, CEP57L1, APOBEC3F, PTPRN2, TAF1A, ISCU, MOK, NRBP2, PSMA1, MSRA, NDUFS8, CD81, TPM3, WDR11, CDC25B, GGT5, THADA, MUTYH, CDC14B, ACAP1, PTK2, SCRN2, EIF3A, ZNF211, HNRNPD, ZNF821, PGGHG, NACA, AP1S2, MT1E, MYL6, ZDHHC17, YAF2, SLCO2B1, USP4, TMCO4, RNF34, PPM1D, WASHC3, INO80E, NXT2, LDAH, AMPD3, TSC1, PDCD10, KLRC3, PDZD4, TRAPPC8, CHST5, VEZF1, TRIM16, PLCD4, GLRB, WDR45B, RANBP3, HAT1, HIKESHI, TUT4, BTBD7, RACGAP1, FDFT1, LRRTM2, POLD2, CDR2, UBAP2, USP8, WIPF2, SIGLEC10, FAM156B, RPL38, ACAT2, DHRS11, RPS24, OSBPL1A, CUL4B, GPAM, TSPAN5, SUMF1, RPL27A, NEO1, ADGRL3, S100A4, ZBTB44, METTL23, ZNF783, ATG4A, ZNF23, CLDN5, SPHK1, TMEM230, CAPS, TAGLN2, CREM, SMAD4, C1orf198, SEMA6D, TTC14, JTB, CSPG5, ATG5, TMEM167B, TNS1, NUDT9, ZNF169, SPOP, PCDHA1, ATP5MC1, PRRG1, SYNE1, FBXO36, ATG4D, ATP5MF, ALDH4A1, FASTK, CNOT9, C2CD5, EEF1B2, ANXA2, ITSN1, SLTM, ARHGEF10L, RNF166, SCARF1, SERHL2, FMNL1, PRMT2, UBE2D4, RAP1B, ADGRG1, ANGPT1, TOR1AIP2, NF2, S100A6, GMPPB, UBE2D3, IFNAR1, ZWILCH, MLH1, ACOT11, PFKFB3, EIF4G1, XPO1, MAGED1, TMEM106C, ANGEL2, PKIG, ZBTB45, LMF1, ATL2, USP25, RGMA, SUMO1, GUF1, ARHGEF4, TMEM39A, COQ5, MGST3, CTNS, TRIM41, MIA3, PSMB5, TPPP3, SNAPC5, ETFA, CYB561, UBTF, NVL, ZNF419, IQCJ-SCHIP1, CLPB, RASGRP3, LRCH4, TSEN54, KIAA0319L, CNTRL, TOP3B, UGP2, CARD16, ANKRD46, TMEM205, CTDSP1, PACRGL, ARL6IP4, CGREF1, MFSD11, SLC25A23, TMUB2, PML, SARNP, HMGB1, DECR1, MDFI, ST3GAL5, DAZAP2, NEK2, PCBP2, AKR1C2, MCCC1, PPA2, ZCCHC10, SIAH1, ALDH1L1, RALGPS1, WASHC2C, RAB29, PRKD2, APBB3, ELOB, AGPAT3, PXK, WDR74, ARRB1, MINK1, TMEM62, ATP10D, PRKAG2, CRTC3, ABTB1, THEM4, RNF216, SLC6A6, MLST8, AKR1A1, SCAF11, TMEM237, POLR3D, TMC6, COQ2, SOCS2, YIF1A, PHETA1, FUBP1, IDS, RPL8, CARD8, MTERF4, TBC1D14, SPEG, TCF12, ELN, CFAP251, ARK2C, LY6K, IFTAP, OAZ2, MRPL9, WSB1, BET1L, MYO7A, UGDH, LRRFIP2, MRE11, ACBD4, C3orf38, AK2, SGCE, LGI4, DST, NT5C2, RFX7, ETHE1, ABCB8, LOXL1, PTBP1, CORO2B, KPTN, ZNF449, PPFIBP1, TMEM145, SLC27A1, LIPA, DZIP1, CDK11A, NEK11, RIDA, PEX2, CD79B, TMEM87A, PDHX, ENTPD6, CLDND1, C5orf22, HVCN1, RBBP9, CD276, CSNK1D, EIF3K, ZCCHC9, IFRD1, RWDD2A, GRSF1, FASTKD4, WWP2, NEU4, TFE3, CTSA, ST3GAL6, CD99, MKRN2, IL6ST, SMTN, SCHIP1, BMP7, TOM1L1, THOP1, ELAC2, MORN5, ACSL1, MAGIX, PIMREG, SFR1, LYNX1, SIMC1, PCSK7, TSHZ1, PPCDC, RTN2, FBP1, RPL39L, ZNF570, ISYNA1, AAMDC, STK16, SLC25A48, GPI, DLG3, PPP6R2, RAP1GAP, GCHFR, SCP2, ARPC4, MFSD12, FZR1, LPCAT3, OGG1, RNF167, RBM39, IRF9, COX11, CDC42, USP34, CEP63, APOL3, GALNT11, ZNF385A, HMGCS1, GDPD2, GTF2E2, CALM3, KIAA0586, SSR3, AQP4, CMC2, NAV2, MBD1, SGSM2, DSP, METTL21A, TROAP, IL1RAP, BRSK1, PHC2, SRSF1, ECE2, SP140, ADCY5, TMEM69, SCIMP, WDR20, NCAM2, TSLIG1, KCTD9, SDR39U1, BANF1, CEP170B, ETNK1, OXR1, NAGLU, CAPZA2, KCTD17, SLC24A1, ACOX3, UROS, RCC2, ZNF223, HCFC1, GABRA2, ATRAID, TSTD2, NCKIPSD, SERF1B, TMEM44, ICA1L, HCLS1, ZNF83, HNRNPH1, PCDH18, TBL1XR1, C15orf61, CLASP1, AASDH, FIGN, CHORDC1, ZNF584, ENPP2, NIN, SERF1A, METTL14, MRPL10, RHBDL1, HAPLN1, NRG2, RPLP1, TMCC1, ZNF607, TMEM108, UBE3A, IFFO1, PHF14, SCARB1, HPS5, ATXN2, SH3BGR, XPNPEP1, MAGED2, DLGAP1, TNPO1, RBM5, ZNF263, BCAR3, NAGA, ZNF433, DUS4L, MRPS28, UBE2N, NR1H3, PPP1CB, GK5, UFSP2, IGF2BP2, TMEM51, NDUFAF6, NUP214, TRIM36, IER2, PSTK, RTKN, METTL22, HIPK1, E2F6, R3HDM1, KHDRBS3, IFNAR2, GTF2I, NASP, ST3GAL3, NPIPB5, ZNF333, KANSL2, DGLUCY, HOPX, CRACR2B, FAM86B1, DENND10, TNS2, ACOT9, TSTD1, ACSS1, ZNF691, ZNF282, ZNF677, TMEM263, PIN4, HSD17B4, PHF6, FOXN2, TIMM13, SCLT1, NPTN, UNC50, VAMP4, CMTM3, GORASP1, NPIPB6, SUMF2, ARHGAP17, ZNF530, FAH, SNX6, CDK10, DESI2, ING4, ANP32E, STON2, CWF19L1, MEF2B, STING1, ARL17B, MED9, EAF1, ZNF585B, TIA1, PPM1B, ATG3, ACP3, C3orf18, TOMM34, URGCP, ERGIC3, HOGA1, CASKIN2, BCLAF1, YIPF2, MRI1, PDE4D, RPS11, DYNC1I2, IFT27, NBAS, EIF6, TBC1D15, PLEKHM1, NDRG3, EGFR, RUVBL1, CDV3, NDUFB8, TTC8, CHMP7, HAUS3, SETDB1, AP2S1, BTBD10, EPB41, ADCK1, CLEC7A, KLC4, EIF4B, FGFR3, GOLM2, SMARCA4, ST3GAL4, RIC8B, VEGFA, SPATS2L, ARL5A, CTSH, MBNL2, FDPS, ITGB4, ADAMTS4, CFL2, HNRNPC, ZSCAN18, PLD3, GRTP1, SNRNP70, C4orf33, COX4I1, CDKL3, BEX4, NKIRAS2, SUCO, PSEN1, AFMID, FGFR1, COBLL1, LRRC1, SLC37A3, CIT, DCAF5, ARHGEF7, ASB13, HSD17B14, FAM228B, TTC13, OSBP2, MFN2, DEPDC1B, COPS3, BACC1, PRKAR1B, SLC12A9, MED15, PAX6, HAGH, CTSC, AIF1L, DUS2, ACSBG1, USP19, DTWD1, GPRC5C, MRNIP, STAG1, ICAM2, ABI1, ARHGAP4, CAMKK2, RNF170, DCLK1, TAX1BP1, PACS2, TSPAN14, SLC52A2, SRI, CCT6A, ERRFI1, OCIAD1, EIF2D, MRPS27, UBXN6, DCUN1D4, COMMD9, TLCD3B, DDX11, CNOT2, MPDU1, ECHDC2, LYZ, CHCHD3, CLPP, HSD11B1L, POLL, PLCH1, NAA16, SLC48A1, FGD4, BEX5, SPCS2, PTPRA, ARHGEF25, PLEKHM3, FOXRED1, TPD52, CHMP2A, ROR1, PHLDB1, UPF3A, MRPS25, RPS23, NAA30, KXD1, KMT5B, HAUS8, PLD4, CUX1, SON, CNOT7, FXYD6, ITPRID2, ATOX1, MAD2L2, MYD88, NRF1, REPS1, TP53I3, OSCP1, KLC1, ATG9A, CMKLR1, FBXO3, DYNLT2B, MAPK7, GLI4, QTRT2, GPR34, AGK, PIP5K1A, RPL36, FBXW9, HP1BP3, LGALS9, MMP11, GRIA1, FAM120AOS, TXNRD2, SCO2, FBXL3, KTN1, SIPA1L1, PSME3IP1, TMEM9B, CNTN1, NUSAP1, MSL3, TMEM234, PRSS36, FRYL, XRCC6, S100A3, PAQR3, POLR2I, CMIP, RBSN, TARDBP, KLHL8, IMMP2L, LRCH3, ZDHHC16, ANKRD49, NNMT, MYADM, TCAIM, ABHD10, TNPO2, DBNDD2, CFH, ZBTB25, NCAPH2, RNF6, FLT3LG, ITGBL1, TXNDC17, PCBP4, STAT5A, PDCD6, AGTRAP, MED24, HYAL2, KRABD4, RAB6A, SEMA4G, ARFRP1, RAD21, CHI3L2, SLC43A3, IAH1, U2AF1L4, FBXL6, RNH1, PICALM, ADGRB2, PTGES2, TMEM161B, RPL32, PTP4A3, SETD6, TRIO, VGLL4, ZNF438, ZNF148, SERPINA1, PYGO2, TNRC6A, RPL34, NSUN5, GOLGA4, LY6E, CA4, CPSF4, ZNRF1, ZNF664, ASIC1, NSD3, CASP1, TFDP2, SRCAP, ZNF91, PSMD4, RAB1A, TMEM8B, SIRPB1, COA6, PPFIA1, SNCAIP, MAPKAP1, CCDC25, CDKN3, UMPS, CHTF18, WDR48, SNRPN, ZC3H14, TREX2, HSPH1, RBM42, FAM13C, SLC25A26, PCDH9, MRPL37, MACIR, MKNK2, ATF2, USP49, TAF8, RHOC, NOSIP, IQCK, VEZT, MAP2K3, DYNC2LI1, ITPK1, ZFAND6, WASF3, TMEM79, INPP5A, FKBP11, YPEL4, RPS6KB2, ESCO2, TMED4, RPL27, ELP6, CHPT1, TIMCC, TMUB1, ERICH1, ISG20, DLG4, ZNF280D, LAT2, GPATCH8, WDR44, FBXO16, CHEK1, HNRNPF, PKIB, FAM91A1, ANAPC11, MPP2, DYRK3, C19orf44, DNM1L, CKMT1B, ARHGEF39, TBC1D22A, NRBP1, LLGL2, PGLS, CDK2, SUB1, CD200, LDLR, DLST, AOPEP, POGK, CD320, MEIS1, GATM, UBE3C, SPINT2, ZFYVE26, RNF19B, NRL, RPS10, WNK1, RWDD4, KDM5C, TRMT44, PEMT, IFT20, POLB, PLP1, PEX5, EFHD1, CAAP1, PREPL, TUBA1C, HAX1, SPTLC1, EAPP, PTCD2, TMEM218, C19orf47, TNK2, CFAP96, TSG101, CAV1, OLIG2, RIC1, LYRM9, RGN, MTCH1, RGS12, NDUFA3, CHST11, ODF2L, MCRIP2, ULK2, SLC2A11, COPRS, ZNF397, COX18, TUBB4A, SCARB2, TDRKH, CRTC1, POU6F1, HSD17B10, MX1, POLR2D, STARD4, L3MBTL2, APLP2, PASK, ZNF793, CYB561D1, RBM23, KLHL24, MRPS33, FAM13A, IL32, ATP5MC2, UBE2J2, LBX2, RCBTB2, SKIL, CDC50A, OXNAD1, TAF1C, CMSS1, OST4, TTLL3, CTNND2, PDHB, MTFR1L, ECH1, MED1, INTS7, TMEM198, ABHD18, TRPM8, MAP3K12, DMAC2, NUDT7, CP, DYNLT3, MEF2A, TTBK1, PDE4DIP, PDCD5, BCHE, OLA1, ROBO3, RWDD1, CREBRF, ZNF181, UNKL, PRKAB1, ACAP3, SERBP1, POLR2F, EFHC1, MLH3, CRYAB, TEDC2, POM121C, RFFL, CDH11, RTL5, FKBP7, FSD1L, MAP2K5, TSR1, CFAP221, PTPRS, NTNG2, BTN2A2, TJAP1, ARPP21, ACRBP, ZCCHC8, TRIOBP, BBS1, SUPT4H1, EMC4, ZNF426, MAPK14, NRSN2, NUBP2, PTGS1, ZNF558, POFUT2, ANTXR2, ABCG2, LSP1, CDHR3, PARL, UBA52, CAST, APH1A, RPL15, TK1, CD74, CEP164, TRAIP, SLC30A5, TMEM117, TPK1, BCAS3, GANC, GGCT, KIF13A, EMC9, SRP54, SAFB2, TMEM91, ASPH, MORC2, PRKAR1A, EIF3M, C17orf75, KIFC2, RHCE, ANO10, SLC16A4, GCDH, WWTR1, RMDN3, LBR, EXOC4, ZFP14, WDTC1, ARFGAP1, SAAL1, PLEKHA5, APCDD1, PFDN5, ARSB, ZNF608, AK1, CCAR1, MRTFA, PTGES3, TRPC4, LARP1B, GUSB, AMOTL2, SHLD1, KIFC3, PPP6R3, RMDN1, BCL2L12, C1QTNF1, PPIH, SGO1, NKAIN4, RPGR, RPRD1A, CIZ1, SERPINI1, MFF, NTAQ1, ASB8, UBR3, TCF3, FGFR2, PDE7A, AP4S1, EXOC6, EPB41L1, NAP1L1, PAPOLA, RUNDC3B, GANAB, RNF7, GCLC, TSLIG2, SRRT, NICN1, AHI1, COPS7B, DCTN5, RAD54B, NIT1, THOC1, TBC1D5, ARHGAP10, ABAT, WBP2, GOLGA5, BRF1, TCEAL1, PFKFB2, FBXO45, LAMA4, NDUFS2, ICA1, NDRG2, TMEM116, TTC23, PSEN2, EVA1C, ZBTB35, PGAP3, PMFBP1, PGS1, DDX19B, APP, SF1, PTMA, QKI, KIF1A, BIRC5, RHOD, LETMD1, MORF4L1, DTNA, TECR, ATG13, CTSB, CCDC51, PSENEN, MPPED2, ZNF195, SEMA6C, TMEM260, PLPP5, GTF2H2C, PGM2, POLR3G, HEXA, DMTF1, KANSL1, RARA, ARNT2, CUL7, ICAM1, ADGRL1, SYTL2, TARS3, STAT3, VCAN, GPER1, RPS5, TRAF3IP2, PIN1, LSM7, GLCCI1, FLI1, GPRC5B, KLHL12, PTPN22, PLSCR4, BCL2L11, C15orf40, RPL22L1, TENT2, ATRIP, E2F5, NAPA, BRPF1, LTBP3, PTPN18, NIPSNAP2, ATXN7L1, TNFRSF19, MARK2, CTBS, ZHX3, PCSK6, SLC50A1, MAPK3, DKK3, SLC45A4, SMIM12, CPT1A, PPIL2, RWDD3, SLC25A17, SGMS1, MRPL55, FYN, VTA1, SELENBP1, LRRC4C, NSMF, ATP8B2, ZNF875, MAT2B, LSM12, FIBP, SLC37A2, SSH3, TMPO, SEC14L2, NFATC4, CDK5RAP2, ARMCX2, TOMM5, SPRED2, TNFSF13B, RUVBL2, NBPF10, PLXNA4, YJEFN3, PPIP5K2, ZNF682, RLBP1, HCFC1R1, POLE2, LCMT1, ISOC2, ENTR1, CSTPP1, SPATA6, NFU1, ERCC5, NIPA1, VPS28, YWHAE, PRR14L, LDHA, TMX2, CNTNAP3, MS4A6A, SUGT1, IQCB1, ANKRD17, NPRL3, ADAM15, BRD1, NBPF12, CTNNBIP1, TDRD3, ZNF512, SS18, KCNJ16, MAN2C1, EIF2AK4, SH2D3C, TUBGCP4, SAMD4B, ANKFN1, CALU, ARPP19, WDR75, MTMR11, RPL6, SLAIN1, TAF15, CRELD2, CCNJL, ADK, SET, SMUG1, CHD4, LINGO1, GLS, SIPA1L2, PIGQ, TSLIG3C, NFIA, NR2C1, FMC1-LUC7L2, SLC26A1, ARL17A, ST13, PAM, XRCC4, UBC, BRME1, AUH, RAD52, GALNT4, TRIM3, RAB26, CACYBP, MTHFD2, SPTBN2, PPP2R3A, MRPS18C, CAPRIN2, DCTD, ELMO2, NUDT1, CCDC57, SLC6A13, KIF27, LRRC27, SEMA4B, IQCE, EIF2AK1, TIAM2, ZC3H13, ZNF605, PDS5B, HDGFL3, APBA2, RPL26, ASB4, RMDN2, SACM1L, SH3D19, LRRCC1, NID2, ACTR10, NOL10, MTFP1, ARMCX4, CHCHD7, MATR3, HSBP1, RPAIN, CD59, SNAP47, ZNF461, AP1M1, PDPN, XRN2, LUC7L, MAGOHB, IREB2, PKP4, ZNF326, SERPINE2, GAS7, PTPRK, HNF1A, RNPC3, RASGRP1, GPX4, TXNDC15, IPO4, ROMO1, SUSD4, RIPK2, LSM5, LYSET, DGCR6L, SYN1, DOCK9, CORO1B, PTK7, ZNF548, FAM219B, AJAP1, LRRC23, MYBL1, CDCP1, RNF214, RPL31, ZSCAN9, RSRP1, AP4B1, RPL30, TFPI, PHTF2, SERPINE3, CTTN, CCDC163, LRR1, GMFG, WFS1, SERGEF, PCCB, PSME1, TRMT9B, FAM32A, ABHD17A, SMIM7, KIF2A, THYN1, CSGALNACT2, MVK, LYRM1, SCYL1, GTF2H1, TFRC, ZNF563, PRELID1, DEPDC5, CRMP1, ELMOD3, ELOVL1, PAIP1, RBPMS, TAF5L, SPAG16, SUSD1, PDK1, LMNA, SCAMP5, SPATA9, UXT, CDH5, RPL24, MAP7, PARP10, DNAJB5, EPDR1, GNAS, CIC, IL10RA, SLC19A1, NKAPD1, LONP2, CBLL1, ECI2, EPC1, TALDO1, BNC2, HDAC8, CHFR, ZSWIM7, PRPSAP2, LIPG, BORCS8, INPP5B, HAUS1, MFAP3, MTUS1, PLCD1, WDR37, PPARA, AUNIP, NOVA1, NUP50, NSL1, NDRG4, SHMT1, TFCP2, NFIB, EPN1, PTCH1, STUB1, PDLIM5, GAA, ARMC10, PTPRN, SIN3A, LAMTOR3, ECT2, ZMYND8, FANK1, DDX55, CALM2, TSPAN4, RUFY3, DHCR7, NAPEPLD, FARSA, DAGLB, DBI, CTDSPL, FAAP20, ZNF324, SMAD7, TAF13, LRRN3, SERPINB8, GFM2, FBXW11, ARHGEF3, KRIT1, FKBP2, MIF4GD, NME6, HDHD2, PDE8B, MYEF2, MSL1, IFI27L1, ATXN2L, FANCL, MRPL48, BCL2L1, PPM1N, HKDC1, LGALS1
Column: Table_2.XLSX-Sheet1-symbol
Caption: genes that were markedly correlated with disease-free survival (DFS) were acquired, as displayed in **Supplementary Table 2**  Genes associated with prognosis-associated AS events  Click here for additional data file

Paper: PMC6769083
